Gene lists read by software from the paper's tables and supplementary files (Rummagene). Names were converted to human gene symbols, whatever the organism studied; row order is not kept.

Genes (5): ARSB, CLN6, KCTD7, LRBA, MYO6
Column: main.nxml--Gene
Caption: Of these 85, five individuals received a genetic diagnosis associated with a lysosome-related gene (**Table 1**)  Patients with disease-causing variants in lysosome-related genesMYO6CLN6KCTD7LRBAARSB

Genes (144): ABCA1, ACP2, ADAMTSL2, AGA, AP1S1, AP1S2, AP3B1, APOA1, APOE, APP, ARL13B, ARSA, ARSB, ASAH1, ATP13A2, ATP6V0A2, ATP6V1B1, BLOC1S3, BLOC1S6, CAV3, CBL, CISD2, CLCN5, CLCNKA, CLCNKB, CLN3, CLN5, CLN6, CLN8, CST3, CTNS, CTSA, CTSC, CTSD, CTSE, CTSF, CTSK, CUBN, DCTN1, DNAJC5, DNM2, DYM, DYNC1H1, ECM1, EIF4G1, EPG5, ERBB3, FBN1, FBXO7, FGD1, FGD4, FIG4, FUCA1, GAA, GALC, GALNS, GATA2, GBA1, GLA, GLB1, GNE, GNPTAB, GNPTG, GNS, GRN, GUSB, HEXA, HEXB, HGSNAT, HPS1, HPS4, HRAS, HYAL1, IDS, IDUA, IL2RG, INPP5E, KCNE1, KCTD7, KRT18, KRT8, LAMP2, LDLR, LIPA, LITAF, LMBRD1, LPL, LRBA, LRP2, LRRK2, LYST, MAN2B1, MANBA, MAPT, MCOLN1, MFSD8, MTMR2, MYO5A, MYO6, MYO7A, NAGA, NAGLU, NCF2, NCF4, NEU1, NPC1, NPC2, OCRL, PARK7, PDGFRA, PIK3CA, PIK3R1, PINK1, PLA2G6, PPT1, PRKN, PSAP, PSEN1, PSEN2, PTEN, RAB18, RAB27A, RAB33B, RIN2, RPS6KA3, SBF1, SBF2, SGSH, SH3TC2, SIL1, SLC17A5, SLC29A3, SMPD1, SNCA, SPART, SQSTM1, STK11, STS, STXBP1, SUMF1, TFAP2A, TMEM237, TPP1, VPS35
Column: mmc1.xlsx-Sheet1-Supplementary_table_1_Lysosome-related_genes_and_diseases
Caption: was approved by Mayo Clinic's Institutional Review Board. The list of 144 lysosome-related genes (**Supplementary Table 1**)  Supplementary Table 1Lysosome-related genes and diseases

Paper: PMC5554961
